Paper: PMC9250516
Gene lists read by software from the paper's tables and supplementary files (Rummagene). Names were converted to human gene symbols, whatever the organism studied; row order is not kept.

Column: 41467_2022_31465_MOESM4_ESM.xlsx-BioID_LC3B_LC3C-PreyGene; 41467_2022_31465_MOESM4_ESM.xlsx-BioID_LocationClassification-Gene_Name
Caption: where we established a selective role for LC3C in the degradation of the Met RTK**1**  Supplementary Data 1
Genes (327): AAK1, AATF, ACLY, ADCY9, AFTPH, AKAP11, ANAPC1, ANAPC4, ANKRD11, ANKRD28, AP1B1, AP2B1, AP3B1, ASF1B, ATAD2, ATF7IP, ATG13, ATG2A, ATG2B, ATG3, ATG7, ATG9A, ATP6V1A, AVL9, BEND3, BIRC6, BLM, BLTP3A, BMS1, BRD7, BRD8, BRIP1, BTAF1, BTF3, BUB1, C11orf58, CACTIN, CALCOCO2, CAMSAP1, CAND1, CARMIL1, CASP8AP2, CAV1, CCDC25, CCDC47, CCPG1, CD2BP2, CDC123, CDC25B, CDC37, CDK11A, CDK5RAP3, CEBPZ, CENPC, CEP43, CEP44, CEP97, CHAF1A, CHD1, CHMP5, CIAPIN1, CKAP4, CLCN7, CLSPN, COPA, COPB2, COPG1, CPSF7, CSE1L, CSTF2T, CTCF, CTNNA1, DCP1A, DCTN2, DDRGK1, DDX20, DDX24, DDX27, DDX54, DENND4C, DGCR8, DHX16, DHX29, DHX38, DIS3, DMXL1, DNAJC8, DNM1L, DNMBP, DNTTIP2, DRG1, ECD, ECPAS, EFTUD2, EHMT2, EIF2AK3, EIF4ENIF1, EIF5B, ELAC2, ELP1, ENTR1, ERCC5, ETF1, EXOSC9, FAM193A, FAM91A1, FKBP15, FMNL1, FNIP1, FRYL, FYCO1, GABPA, GART, GATAD2B, GBF1, GDI2, GMEB2, GMPS, GORASP2, GPKOW, GRAMD1B, GTF2A1, GTF2E1, GTF2E2, HAT1, HBS1L, HEATR5A, HEATR5B, HMGXB4, HUWE1, IBTK, ICE1, ICE2, IGF2R, INO80, INPPL1, INTS1, IPO5, IPO9, IRGQ, IST1, JMY, KEAP1, KIDINS220, KIF4A, KLC2, KLHL22, KPNA3, KPNB1, LAMTOR1, LIN54, LIN9, LRBA, LTV1, MAP1B, MARS1, MATR3, MBD3, MED12, MEPCE, MICAL3, MITF, MLH1, MPHOSPH10, MRTFA, MSH2, MSH3, MTARC1, MTR, MTREX, MUC13, MYBL2, MYCBP2, MYO9B, NASP, NBR1, NCOA7, NEDD4, NEK9, NELFA, NELFE, NFRKB, NOC3L, NOL9, NOP14, NR3C1, NRBF2, NSMAF, NSUN2, NUP188, OFD1, OGA, OPTN, PACS1, PARD3, PATJ, PCM1, PDCD4, PDS5A, PDS5B, PDXDC1, PDZD8, PELP1, PEX5, PGRMC1, PHIP, PLA2G4A, POLA1, POLD3, POLR2B, POR, PPAN-P2RY11, PPP4R3A, PPP4R3B, PRCC, PRIM2, PRKCI, PRMT9, PSMC1, PSMC4, PSME3IP1, PTPN23, RAB3GAP1, RAB3GAP2, RAD18, RAD50, RAD54L2, RB1CC1, RBM19, RBM33, RETREG1, RMP64, RTCB, RTF1, RUFY1, SBNO1, SCYL1, SCYL3, SDAD1, SEC23A, SEC24B, SETX, SF3A3, SKA3, SLC38A2, SLC4A7, SLC6A15, SLC6A8, SLTM, SLX4, SMARCAD1, SPAG9, SPECC1, SQSTM1, SRBD1, SRP54, SRPRA, SSRP1, STAG1, STAG2, STBD1, STON2, STRN3, STRN4, SUPT5H, SYAP1, SYMPK, SYNRG, SZT2, TADA3, TAF1, TBC1D15, TBC1D25, TBC1D2B, TBC1D5, TBK1, TBL3, TEX10, TEX2, TEX264, TFCP2, TFRC, TMF1, TMOD3, TNIP1, TP53BP1, TRIM28, TRIML2, TSC1, TSR1, TTC1, TTC28, TTF1, TUBA1A, TUBB6, UBA2, UBE2O, UBN1, UBP1, UBR4, UBR5, URB1, USP34, UTP3, VAMP3, VANGL1, VARS1, VIRMA, WASHC2A, WDHD1, WDR11, WDR44, WDR45, WRN, XPC, XPO1, XPO5, XRCC5, YIPF3, ZBTB35, ZC3H7A, ZFX, ZFYVE16, ZMYM3, ZNF106, ZNF622, ZNF644

Column: 41467_2022_31465_MOESM4_ESM.xlsx-BioID_SecondaryLocation-Gene_name
Caption: where we established a selective role for LC3C in the degradation of the Met RTK**1**  Supplementary Data 1
Genes (168): AAK1, AATF, ACLY, ADCY9, AFTPH, ANAPC1, ANAPC4, ANKRD28, AP2B1, ASF1B, ATG13, ATG9A, ATP6V1A, AVL9, BLTP3A, BMS1, BRD7, BRD8, BTAF1, BTF3, BUB1, C11orf58, CACTIN, CALCOCO2, CARMIL1, CAV1, CD2BP2, CDC123, CDC25B, CEP43, CHAF1A, CHD1, CKAP4, CLCN7, CLSPN, COPB2, CSTF2T, CTNNA1, DCTN2, DDX20, DDX27, DENND4C, DHX29, DMXL1, DNAJC8, DNMBP, EFTUD2, EIF2AK3, EIF4ENIF1, EIF5B, ETF1, FAM91A1, FMNL1, FNIP1, FRYL, FYCO1, GABPA, GART, GBF1, GDI2, GMPS, GORASP2, GPKOW, GRAMD1B, HAT1, HEATR5A, HMGXB4, HUWE1, IBTK, ICE1, INO80, INPPL1, INTS1, IPO9, IRGQ, IST1, KIDINS220, KLHL22, KPNA3, LAMTOR1, MAP1B, MATR3, MPHOSPH10, MSH3, MUC13, MYO9B, NEDD4, NFRKB, NOC3L, NOL9, NOP14, NR3C1, NSMAF, NUP188, OPTN, PACS1, PARD3, PCM1, PDCD4, PDS5A, PDS5B, PDXDC1, PDZD8, PELP1, PEX5, PGRMC1, PHIP, POR, PRCC, PRIM2, PRKCI, PSMC1, PTPN23, RAB3GAP1, RAB3GAP2, RAD50, RAD54L2, RB1CC1, RBM19, RMP64, RTF1, RUFY1, SCYL1, SEC23A, SETX, SF3A3, SKA3, SLC38A2, SLC4A7, SLC6A15, SLC6A8, SLX4, SPAG9, SRBD1, SRP54, STRN3, STRN4, SYNRG, TADA3, TAF1, TBC1D25, TBC1D5, TBK1, TFRC, TMOD3, TNIP1, TP53BP1, TRIM28, TSC1, TTF1, TUBA1A, TUBB6, UBA2, UBE2O, UTP3, VAMP3, VANGL1, WDHD1, WDR44, WDR45, XPO1, XPO5, XRCC5, ZC3H7A, ZFX, ZFYVE16, ZMYM3, ZNF644
